Paper: PMC10700483
Source: Rummagene, which extracts columns of genes from supplementary tables. Genes are given as human symbols even where the study used another organism, and not in the table's order.

Column: main.nxml--m6A_regulators
Caption: micropeptide that impedes HCC progression by binding to WTAP and inhibiting m6A modification [188]. **Table 3**  Crosstalk between lncRNAs and m6A regulators in cancerMETTL3 and IGF2BP2METTL3METTL3 and YTHDF1- YTHDF2METTL3 and YTHDF1METTL14IGF2BP2YTHDF1 and IGF2BP2FTOIGF2BP1METTL3, METTL14, and IGF2BP2WTAPHNRNPA2B1
Genes (7): FTO, HNRNPA2B1, IGF2BP1, IGF2BP2, METTL14, METTL3, WTAP
